Source: Rummagene, which extracts columns of genes from supplementary tables. Genes are given as human symbols even where the study used another organism, and not in the table's order.

Genes (28): COL27A1, DBH, DLC1, DVL2, DYNLT2B, ELP5, EPHA3, ERBB4, FCRL2, FCRL3, FCRL5, GLG1, GPR75-ASB3, KLHL1, MLKL, MUC4, PAPPA2, PCYT1A, PITPNM3, PSMD7, RFWD3, SLC51A, SPTBN1, ZDHHC19, ZNF248, ZNF25, ZNF33A, ZNF37A
Column: 13098_2024_1327_MOESM1_ESM.xlsx-Table_S5-Order_Bacteroidales

Genes (36): ACP6, AKNAD1, ATG101, ATP9A, BCL9, CARF, CD47, CIP2A, CLCC1, CSMD3, CYP20A1, DHRS12, ELAPOR1, FAM117B, FARP1, FAT4, FNDC3B, FRMD6, FSCB, GNAI3, GPHRB, GPSM2, GSTM1, GSTM2, GSTM4, ICA1L, IL1RAP, INTS6, NFATC2, NOP56, NOP58, NR4A1, SERPINE3, SLC25A24, STXBP3, TGM3
Column: 13098_2024_1327_MOESM1_ESM.xlsx-Table_S5-Genus_Eubacterium_ventriosum

Genes (22): AKAP13, APC, ATF6, DUSP12, ELOB, FCGR2B, FCGR3B, FCRLA, FCRLB, KCTD5, MCC, MPZ, NMB, PDE8A, PRSS21, PRSS27, REEP5, SDHC, SLC28A1, SRRM2, YTHDC2, ZG16B
Column: 13098_2024_1327_MOESM1_ESM.xlsx-Table_S5-Genus_Ruminococcus_gauvreauii

Genes (26): AKR1C1, AKR1C2, AKR1C3, ATMIN, BPIFA1, BPIFA3, BPIFB1, C4orf17, CENPN, CHMP4B, CMC2, DAPP1, DST, EXO5, GCSH, HPGDS, MTTP, NFYC, PDLIM5, PPIE, RIMS3, SMARCAD1, TMEM132D, TRMT10A, ZFP69, ZNF684
Column: 13098_2024_1327_MOESM1_ESM.xlsx-Table_S5-Genus_Akkermansia

Genes (21): CHCHD3, CNN3, GADD45B, GINM1, GNG7, MINDY3, NRGN, NUP43, PANK2, PCMT1, PRNP, RWDD3, SF3A2, SIAE, SLC23A2, SMOX, SPA17, ULBP1, ULBP2, ZC3H12D, ZNF554
Column: 13098_2024_1327_MOESM1_ESM.xlsx-Table_S5-Genus_Coprococcus_1

Genes (99): ACOT13, ADARB2, ADCY9, ALCAM, ALPK1, AMPD2, APMAP, ARHGEF40, BCL2L11, C18orf32, CAPZB, CCDC146, CDA, CDIPT, CHI3L1, CMTM2, CPXM2, CYB5R2, CYP1B1, DCDC2, DDIT3, DIP2C, DOCK5, DPEP3, DSE, DYM, EIF3F, FBXL13, FGL2, FOS, FPR2, FRAT2, GBP2, GNG5, GOLPH3, GTPBP4, HCK, HVCN1, IDI1, IDI2, ITGB2, ITGB8, JARID2, LAMTOR5, LARP4B, LETM2, MDGA2, MPZL1, MRS2, MSRA, MTMR12, MYBPH, NBN, NCF1, NECAB1, NMRAL1, NOP10, NPR3, OSGIN2, OTUD6B, PGLYRP1, PIK3CB, PIK3CD, PIM3, PLAUR, PLBD1, PPFIA1, PPFIBP2, PTP4A3, RGL4, RPL17, RPL17-C18orf32, S100A11, SLC14A1, SLC14A2, SLC15A3, SLC16A5, SLC25A44, SLC26A7, SLC8A1, ST3GAL2, SUPT4H1, TMEM64, TRAP1, TRIM9, WIPF1, ZDHHC12, ZFAND5, ZFR, ZGRF1, ZNF154, ZNF17, ZNF200, ZNF304, ZNF460, ZNF543, ZNF547, ZNF749, ZNF772
Column: 13098_2024_1327_MOESM1_ESM.xlsx-Table_S5-Genus_Erysipelotrichaceae_UCG003

Genes (24): CAMK1D, CDC123, CHST1, CRY2, DAB1, LARGE2, LRG1, NDRG2, NUDT5, PLIN4, PLIN5, RCOR3, SEMA6B, SLC35C1, STX7, TAAR6, TAAR8, TMEM253, TRAF5, UBXN6, VNN1, VNN2, ZNF219, ZNF408
Column: 13098_2024_1327_MOESM1_ESM.xlsx-Table_S5-Genus_Marvinbryantia

Genes (32): AAGAB, AFF1, BST1, C1QTNF7, CC2D2A, CD38, CYP26B1, EIF4B, ESPL1, FBXL5, IFNGR1, IQCH, ITGB7, KRT1, KRT18, KRT2, KRT5, KRT6A, KRT72, KRT73, KRT74, KRT77, KRT79, KRT8, KRT80, PDE11A, SLC61A1, SMAD3, SOAT2, TNS2, ZBED11, ZNF239
Column: 13098_2024_1327_MOESM1_ESM.xlsx-Table_S5-Genus_Parasutterella

Genes (47): ACP6, ALCAM, APC, BST1, CENPN, CMC2, CRY2, DOCK5, DPEP3, DSE, DYNLT2B, ELOB, FAM117B, FBXL5, FCGR2B, FCRLB, FPR2, GINM1, GLG1, GSTM4, ITGB7, KRT1, KRT18, KRT2, KRT73, KRT79, MINDY3, MLKL, NDRG2, NFYC, NUP43, PCMT1, PIM3, REEP5, RFWD3, RIMS3, SDHC, SLC51A, TGM3, TRAP1, VNN1, VNN2, ZBED11, ZDHHC19, ZFAND5, ZNF304, ZNF547
Column: 13098_2024_1327_MOESM1_ESM.xlsx-Table_S6-Mapping_gene; 13098_2024_1327_MOESM1_ESM.xlsx-Table_S7-Mapping_gene

Paper: PMC11044463
